Paper: PMC8059806 (part 10 of 52)
Gene lists read by software from the paper's tables and supplementary files (Rummagene). Names were converted to human gene symbols, whatever the organism studied; row order is not kept.

Column: pone.0249406.s001.xlsx-450b-Unnamed_1
Genes (1874): AARD, ABAT, ABCA4, ABCD3, ABCG4, ABHD10, ABHD17B, ABHD6, ABI3BP, ABR, ABRA, ABT1, ABTB3, ACAA2, ACAD10, ACADL, ACOX1, ACSL1, ACSM2A, ACSS2, ACSS3, ACTN1, ACTR1A, ACVR1, ADAM19, ADAM23, ADAMTS19, ADAMTS6, ADAMTSL3, ADAP2, ADAT2, ADCYAP1, ADCYAP1R1, ADGRD1, ADGRF5, ADGRL2, ADGRL3, ADIPOQ, ADRA1A, ADSS2, AEBP2, AGGF1, AGK, AGO4, AGPAT5, AK3, AKAP10, AKAP4, AKIRIN1, ALDH1A1, ALDH1L2, ALDH3A2, ALDH8A1, ALG10, ALG6, ALKBH2, ALOX5AP, ALPL, AMACR, AMBN, AMIGO1, AMN1, AMPH, ANAPC5, ANGEL2, ANGPTL2, ANGPTL4, ANK3, ANKH, ANKIB1, ANKLE2, ANKRD1, ANKRD27, ANKRD46, ANKRD49, ANO4, ANOS1, ANP32A, ANTXR2, ANXA13, ANXA9, AOC3, AP3B1, AP4B1, AP5M1, APBB1IP, APBB2, APC, APLF, AQP4, ARCN1, ARFIP1, ARHGAP12, ARHGAP18, ARHGEF26, ARHGEF3, ARHGEF39, ARHGEF4, ARL5A, ARL6, ARL6IP5, ARL6IP6, ARLN, ARMC8, ARMCX3, ARPC2, ARPC5, ARPP19, ARSB, ART1, ASAP1, ASB16, ASB3, ASB5, ASB8, ASH1L, ASPN, ATAD1, ATF1, ATF3, ATG14, ATG4B, ATG4C, ATL1, ATOH1, ATP1B4, ATP2A2, ATP2C1, ATP6V0A2, ATP6V1A, ATP6V1C1, ATP6V1E1, ATP8B3, ATXN7L1, AXIN2, AZGP1, AZIN1, B2M, B3GALT2, B3GNT2, B4GALT1, BAALC, BACE1, BAD, BAG4, BAG5, BAHCC1, BAMBI, BBX, BCAR3, BCO2, BDH2, BET1, BET1L, BEX5, BFAR, BHLHE40, BHMT, BLOC1S6, BMP4, BMPER, BNIP3L, BNIPL, BOD1, BORCS5, BPI, BPNT1, BRF2, BSDC1, BTBD8, BTC, BTG1, BTG3, BTNL2, BZW1, C15orf61, C1GALT1C1, C1QTNF3, C2CD5, C3AR1, C9, CA1, CA13, CAB39, CABLES1, CACNA1G, CACNG2, CACNG3, CACNG6, CADM4, CALHM4, CAMK2D, CAMK2N1, CAMK2N2, CAMSAP1, CANX, CAPN5, CAPRIN1, CAPZA1, CAPZA2, CARD6, CARF, CASC3, CASP8, CASQ2, CAST, CAT, CAV1, CAV3, CAVIN1, CBLC, CBLN4, CCDC126, CCDC127, CCDC149, CCDC3, CCDC69, CCDC82, CCDC85C, CCDC90B, CCDC91, CCDC97, CCKBR, CCL1, CCL11, CCL14, CCL22, CCN1, CCNB1, CCNC, CCNG1, CCNI, CCNL2, CCNT2, CCR4, CCR5, CCR7, CCR9, CCT3, CD14, CD1A, CD1D, CD300LG, CD36, CD3D, CD46, CD58, CD69, CD8A, CD93, CD99L2, CDC16, CDC27, CDC42BPA, CDC42EP3, CDC5L, CDH10, CDH17, CDH2, CDK20, CDKL1, CDKN2B, CDKN2C, CDNF, CDV3, CEMIP2, CENPA, CENPI, CENPQ, CENPW, CEP19, CEP85L, CERS3, CERS5, CES4A, CFAP74, CFAP97, CFTR, CGGBP1, CGRRF1, CHD1L, CHD2, CHD3, CHEK1, CHERP, CHMP2B, CHMP3, CHMP4B, CHMP7, CHODL, CHRND, CHST2, CHSY1, CHURC1, CIBAR1, CISD1, CITED1, CLCA4, CLDN11, CLDN12, CLDN2, CLEC1B, CLEC4A, CLINT1, CLMP, CLPS, CLUL1, CMC1, CNEP1R1, CNGA1, CNIH1, CNKSR2, CNKSR3, CNN1, CNOT6, CNOT7, CNR2, CNRIP1, CNTLN, COBL, COCH, COG6, COG8, COL17A1, COL2A1, COL3A1, COL6A2, COLEC11, COLEC12, COLQ, COMMD10, COMMD2, COMMD7, COPS2, COPZ1, CORT, COX16, CPE, CPEB3, CPEB4, CPN2, CPNE3, CPNE8, CPSF2, CPXM2, CREBL2, CREBZF, CRHBP, CRISP3, CRK, CRLS1, CRP, CRYAA, CRYBB1, CRYL1, CS, CSDE1, CSGALNACT2, CSMD3, CSNK1G3, CSTA, CSTF2, CSTF2T, CTBP2, CTCF, CTCFL, CTNND1, CTNND2, CTNS, CTPS2, CTTNBP2NL, CTXN3, CXCL14, CXCL2, CXCR6, CXXC5, CYB561, CYB5R5, CYBB, CYP19A1, CYP2E1, CYP4A11, CYP4V2, CYTIP, DAAM1, DAB2, DAPP1, DAZAP2, DAZL, DBN1, DBT, DCAF17, DCAF6, DCLK1, DCP1A, DCT, DCUN1D5, DCXR, DDI1, DDIT4L, DDX19B, DDX47, DDX6, DEMA1, DENND10, DEPTOR, DERA, DERL2, DGAT2, DHCR7, DHDDS, DHFR, DHRS4, DHX8, DIP2B, DKK3, DLD, DLG3, DLG5, DLGAP4, DLX4, DMAC2L, DMP1, DMRT2, DMRTA2, DNAH11, DNAI3, DNAJB9, DNAJC11, DNAJC13, DNAJC16, DNAJC22, DNAJC27, DNMT3A, DOC2A, DOCK11, DOCK9, DONSON, DPH3, DPH5, DPH6, DRAM2, DSC1, DSCC1, DSE, DSG2, DSTN, DSTYK, DTNA, DTX1, DUS4L, DUSP10, DUSP14, DUSP19, DUSP3, DYM, DYNLT3, DYRK3, E2F6, EAPP, ECT2, EDEM1, EDEM2, EDF1, EDIL3, EDN1, EDNRA, EDNRB, EEF1AKMT1, EEF1AKMT3, EEF1E1, EEPD1, EFHD1, EGFL8, EGLN3, EHD2, EI24, EID2, EIF1, EIF2A, EIF2AK1, EIF2B1, EIF2D, EIF2S2, EIF4EBP2, EIF4G2, EIF4G3, EIF5, EIF6, ELAVL4, ELF1, ELK3, ELMO1, ELMO3, ELMOD1, ELOC, ELP2, ELP4, EMC2, EMC8, EMILIN2, EMX2, ENC1, ENDOD1, ENDOU, ENO1, ENPEP, ENPP4, EOGT, EPAS1, EPB41L3, EPB41L4A, EPB41L5, EPC2, EPHB1, EPM2A, EPS8, ERAP1, ERAP2, ERCC6L, ERGIC2, ERI1, ERICH4, ERLIN1, ESRP1, ESRRA, ETF1, ETFRF1, ETV5, EVI2A, EXOC8, EZH2, F13A1, F2, F2R, F8, FABP7, FAHD1, FAM117B, FAM120B, FAM124B, FAM149A, FAM162B, FAM167A, FAM168B, FAM177A1, FAM216B, FAM228B, FAM32A, FAM3C, FAM53C, FAN1, FANCI, FAR2, FASLG, FASTKD3, FBXL14, FBXL17, FBXL2, FBXL22, FBXL5, FBXL8, FBXO36, FBXO7, FBXO8, FBXW11, FCGR3A, FCHO2, FDFT1, FEM1C, FGD3, FGD6, FGF13, FGF2, FGG, FHIP1A, FHIP2A, FIBIN, FILIP1, FITM2, FKBP10, FKBP14, FKBP1A, FKBP6, FKBP7, FLNB, FLRT3, FMO2, FNBP1L, FNDC3B, FNDC5, FNTB, FOLH1, FOXI1, FOXO4, FOXP1, FPGT, FRMD4B, FRMD8, FRZB, FSHB, FSTL5, FTMT, FTO, FUBP3, FUCA1, FUT1, FUT8, FXN, FXYD6, FYN, FZD1, G2E3, G3BP2, G6PC1, GAB1, GABARAPL1, GAD1, GADD45B, GALM, GALNT16, GALNT3, GAN, GAPT, GAPVD1, GAR1, GARIN4, GATD1, GATM, GBA3, GBP4, GC, GCA, GCG, GCNT2, GDAP1, GDE1, GDF10, GDI1, GDI2, GEM, GGA2, GGT5, GGT7, GHITM, GHRHR, GIGYF2, GIMAP7, GINS3, GINS4, GJA1, GJC2, GKAP1, GLO1, GLS2, GLT8D2, GMFB, GNAI1, GNAI2, GNAT2, GNB1, GNB5, GNG10, GNG4, GNG5B, GNG7, GOLGA4, GOLM2, GOLPH3, GORASP2, GOSR2, GPAM, GPBP1, GPHN, GPN1, GPR183, GPR37, GPR4, GPR52, GPR61, GPR68, GPX5, GRIA2, GRP, GRPEL2, GSDMA, GSDME, GSKIP, GSN, GSPT1, GSS, GSTA2, GSTT1, GTF2H1, GTPBP3, GUCY2D, GUCY2F, GZMA, H2AC25, H2AC6, H2BC11, H2BC3, HACL1, HADH, HADHB, HAL, HAO1, HAPLN1, HAPSTR1, HARBI1, HCFC2, HCLS1, HDAC8, HDDC3, HDGFL1, HDHD3, HEATR3, HEBP2, HERC4, HERPUD2, HEY2, HEYL, HINT1, HLCS, HLX, HM13, HMGB1, HMGCL, HNF1A, HNRNPA1, HNRNPF, HNRNPK, HNRNPL, HOMER1, HOXA10, HOXC4, HOXD10, HOXD11, HP1BP3, HPCAL1, HPCAL4, HPDL, HPS3, HSD11B2, HSD17B12, HSD17B13, HSDL1, HSPA12B, HSPB8, HTATIP2, IER3, IFI44L, IFIT5, IFNAR2, IFT54, IFT70A, IGF2BP3, IGFBPL1, IL1A, IL1RN, IL20RB, IL22RA1, IL2RA, IL3, IL33, IL36A, IL6R, ILDR2, IMPACT, INTS4, IPMK, IQCK, IQGAP1, IRAK2, IREB2, IRF1, IRX5, ISG20L2, ISM1, ISOC2, ITCH, ITFG1, ITGB1, ITK, ITPR2, ITPRIP, ITSN2, JAG1, JAGN1, JAK1, JAM2, JKAMP, JOSD1, JPT1, JUN, KANK4, KAT5, KBTBD4, KCNA2, KCNA4, KCNB1, KCNC1, KCNE2, KCNE4, KCNJ10, KCNJ15, KCNJ2, KCNK2, KCNMB1, KCTD1, KCTD7, KCTD9, KDELR2, KDM4C, KDM5C, KDSR, KERA, KHDC4, KHDRBS3, KIF21A, KIF3B, KIF3C, KLF11, KLF5, KLHL13, KLHL18, KLHL31, KLHL33, KLHL5, KLHL9, KLKB1, KMT2E, KNG1, KRCC1, KRI1, KRR1, KRT20, KRT222, KRT28, KRT33A, KRT72, KRT74, KRT82, KRT85, KRTAP1-1, KRTAP12-2, L2HGDH, LAMP1, LAMP2, LANCL1, LATS1, LAX1, LBH, LCORL, LDAF1, LDLR, LEF1, LENG8, LEO1, LGALS3BP, LGI2, LGSN, LHFPL2, LHX8, LHX9, LIF, LIN52, LIN7C, LITAF, LIX1, LIX1L, LLGL1, LMBR1, LNP1, LONRF1, LOX, LPGAT1, LPL, LRATD2, LRIF1, LRP11, LRP12, LRRC10, LRRC10B, LRRC20, LRRC51, LRRC57, LRRC63, LSM7, LTBP2, LUM, LY75, LYAR, LYG2, LYPLA1, LYRM2, LYVE1, LYZL6, MAB21L1, MAD2L1, MAFF, MAGEB16, MAGED1, MAGOHB, MAMDC2, MAOB, MAP3K1, MAP3K7, MAP3K8, MAP4, MAP6D1, MAPK14, MAPK8, MAPK8IP2, MARCHF5, MARCHF7, MARK1, MARVELD3, MAT1A, MBD1, MBL2, MBLAC2, MBNL1, MBOAT1, MCAM, MCC, MCFD2, MCL1, MCM3AP, MCM8, MDFIC, MED17, MED20, MED26, MEF2A, MEIS1, MEOX1, MEOX2, METTL21A, METTL9, MFAP1, MFF, MFNG, MFSD1, MFSD6, MFSD8, MGST2, MIA, MIA3, MID1, MID1IP1, MIDEAS, MIEF1, MIER1, MIGA2, MINAR1, MINAR2, MIS12, MMP1, MOB4, MOSPD1, MPDZ, MPZ, MPZL1, MPZL2, MREG, MRFAP1, MRO, MRPL15, MRPL35, MRPL4, MRPL49, MRPL51, MRPS14, MRPS21, MRPS33, MRPS6, MRTO4, MS4A13, MSANTD4, MSL3, MTCH2, MTDH, MTF1, MTIF3, MTMR6, MTMR9, MTSS1, MTUS2, MXI1, MYBPC1, MYBPH, MYBPHL, MYH2, MYL12B, MYO10, MYO1D, MYO9B, MYOZ3, MZT1, NAA15, NCALD, NCAPD3, NCBP1, NCBP2, NCEH1, NCF2, NCK1, NCOA4, NCOA7, NDE1, NDFIP1, NDFIP2, NDP, NDRG1, NDST3, NDUFAF6, NDUFS2, NEDD1, NELL2, NENF, NET1, NEU1, NEURL2, NEUROD1, NFATC1, NFE2L1, NFE2L2, NFIB, NFKBID, NFKBIZ, NFX1, NGRN, NHLRC2, NKG7, NKIRAS1, NKX2-2, NLGN3, NME1, NME3, NMUR2, NOCT, NOL6, NOP10, NOSIP, NOSTRIN, NPAT, NPTX1, NPY1R, NR0B1, NR1H4, NR1I3, NR2C2, NR2F1, NR2F2, NR4A3, NRAS, NRBF2, NRBP2, NSF, NSL1, NSMCE3, NSUN3, NSUN6, NTF3, NTPCR, NTS, NUDCD1, NUDT15, NUDT16, NUDT4, NUDT7, NUDT9, NUP133, NUP35, NUP43, NUP58, NUTF2, NWD1, NXNL2, NXT2, OASL, OAZ1, OBI1, OCRL, OLFML2B, OPA3, ORC2, ORC5, ORC6, ORMDL2, ORMDL3, OSR1, OSTM1, OTOGL, OTUD4, OTULIN, OVOL1, OXNAD1, P2RY12, P2RY13, P3H2, P4HA3, P4HB, PABPC1, PABPC1L, PABPC4, PACSIN2, PAK1, PALM2AKAP2, PAN2, PARK7, PARP11, PARP16, PATJ, PATZ1, PAXIP1, PCDH12, PCDH8, PCDHA13, PCDHB11, PCDHGC3, PCF11, PCGF2, PCGF5, PCLAF, PCMTD1, PCMTD2, PCNA, PCSK7, PDCD1, PDCD5, PDCD6, PDE1A, PDE4B, PDE6C, PDE8A, PDE8B, PDF, PDGFRA, PDHA1, PDLIM1, PDS5A, PDSS2, PDXDC1, PDZD11, PDZD9, PEA15, PEF1, PEG10, PELI1, PELO, PEMT, PERP, PEX10, PEX11B, PEX12, PEX19, PEX5L, PFKFB2, PFKFB3, PFN2, PGM2, PGPEP1, PGRMC2, PHACTR1, PHETA2, PHF11, PHF12, PHF21A, PHF7, PHTF1, PHYH, PI4K2A, PID1, PIGM, PIGT, PIK3R4, PIM1, PINK1, PITPNB, PJA2, PKIA, PKM, PLA2G12A, PLA2G2A, PLA2G4A, PLA2R1, PLAC9, PLD5, PLEKHA3, PLEKHA6, PLEKHB2, PLEKHF2, PLIN1, PLIN3, PLK4, PLP2, PLPPR2, PLSCR4, PLXDC2, PNMA1, PNMA8A, PNPLA1, PNRC2, POFUT3, POLD3, POLDIP3, POLG, POLR3A, POLR3F, POLR3K, POP1, POU2AF1, PPARGC1A, PPFIA2, PPIL1, PPIL4, PPIP5K2, PPM1A, PPM1K, PPME1, PPP1CB, PPP1R16B, PPP2R3A, PPP2R5C, PPP4C, PPP6C, PRDM1, PRDM9, PRELID3B, PRELP, PRICKLE1, PRKAA1, PRKACB, PRKCB, PRMT3, PRND, PRNP, PRPF38A, PRPF39, PRPSAP1, PRR15L, PRR5L, PRRC1, PRSS16, PRSS35, PRSS53, PRUNE1, PRUNE2, PSAP, PSAT1, PSME3IP1, PSTPIP2, PTBP1, PTGDR, PTGER2, PTPN2, PTPRK, PTPRR, PTPRZ1, PTTG1IP, PUM1, PUS1, PUS7, PXMP4, PYY, QPCT, QPCTL, QRSL1, QSOX1, RAB10, RAB11FIP2, RAB15, RAB18, RAB28, RAB33B, RAB39B, RAB3GAP1, RAB3GAP2, RAB3IP, RAB4A, RAB6A, RAB8B, RABEP1, RABL3, RAC2, RAD23B, RAD51, RAD51AP1, RAD51C, RALGAPB, RANBP10, RANBP9, RAP2B, RAP2C, RARG, RASA1, RASA3, RASEF, RASGEF1B, RASGEF1C, RASGRP1, RASSF1, RASSF2, RASSF5, RB1, RBFOX3, RBKS, RBL2, RBM46, RBM7, RBPMS, RBX1, RCAN1, RCAN3, RCL1, RCOR3, RDX, REEP1, REEP3, REEP5, REV1, RFC1, RFT1, RFX1, RFX2, RFX6, RFX7, RGN, RGS16, RGS18, RGS5, RGS7BP, RGS8, RHEB, RHOJ, RICTOR, RIIAD1, RIMS2, RIN1, RIOK2, RMND1, RNASET2, RND3, RNF111, RNF115, RNF128, RNF13, RNF135, RNF145, RNF157, RNF168, RNF175, RNF19A, RNF220, RNF4, RNF43, RNF6, ROBO1, ROBO2, RP2, RPAP3, RPE65, RPH3AL, RPL15, RPL17, RPL22L1, RPL7, RPP14, RPS3, RRAGA, RRAGC, RRM1, RRP1, RRP12, RSAD1, RSPH1, RSPO1, RSRC1, RTN4, RUBCNL, RUNDC3B, RUSC1, S100PBP, S1PR2, S1PR3, S1PR5, SALL2, SALL4, SAMSN1, SAR1B, SARAF, SARM1, SASH3, SATB1, SAV1, SC5D, SCAF11, SCD5, SCFD2, SCN4B, SCN8A, SCOC, SCP2, SCPEP1, SCRN1, SDAD1, SDHC, SDS, SEC16B, SEC23A, SEC24A, SEC63, SELE, SELENOK, SELENON, SEMA4G, SEMA6A, SEMA6D, SENP2, SENP7, SEPTIN7, SERBP1, SERINC3, SERP1, SERPINA11, SERPINB10, SERPINB2, SERPINB9, SERPINE2, SESN1, SETD6, SETMAR, SFRP1, SFRP2, SFTPC, SFXN2, SGCB, SGK1, SGK2, SGK3, SGPL1, SGPP1, SGSM1, SH2D2A, SH3BGRL, SH3BP4, SHB, SHC1, SHD, SHISA2, SHMT1, SHPK, SHTN1, SIAH1, SIK2, SIRPA, SIRT1, SIRT7, SIX3, SIX6, SKA2, SKAP2, SKI, SKIC2, SKOR2, SLA, SLA2, SLAMF6, SLBP, SLC10A1, SLC12A5, SLC13A4, SLC14A1, SLC16A1, SLC17A6, SLC1A1, SLC1A3, SLC25A15, SLC25A24, SLC25A25, SLC25A29, SLC25A34, SLC25A41, SLC25A44, SLC25A51, SLC26A4, SLC27A2, SLC28A3, SLC2A1, SLC30A7, SLC31A1, SLC31A2, SLC33A1, SLC35A3, SLC35A5, SLC35E3, SLC35F5, SLC39A11, SLC39A13, SLC39A14, SLC43A3, SLC46A3, SLC4A7, SLC52A3, SLC6A1, SLC6A15, SLC7A14, SLC7A6, SLC7A8, SLC8B1, SLC9A6, SLCO1A2, SLCO6A1, SLMAP, SMAD1, SMAD4, SMAD5, SMAGP, SMARCE1, SMPDL3A, SMS, SMYD1, SNAI2, SNAPC1, SNAPC3, SNAPC5, SNX10, SNX15, SNX20, SNX22, SNX24, SNX9, SOAT2, SOCS2, SOCS4, SOCS5, SORBS2, SORL1, SOX15, SP3, SP7, SPAG9, SPARC, SPAST, SPATA7, SPATS2, SPCS1, SPG21, SPIN1, SPINT1, SPN, SPOCK2, SPON1, SPP1, SPPL2A, SPRED1, SPRY1, SPRY2, SPSB2, SPTSSA, SQLE, SRGN, SRR, SRSF2, SRSF4, SRSF5, SRXN1, SS18L1, SSB, SSBP2, SSH3, ST3GAL6, ST8SIA4, STAT1, STAT3, STATH, STING1, STK17A, STK33, STK38L, STOM, STON1, STRAP, STRBP, STXBP1, SUB1, SULT1E1, SUPT7L, SUSD2, SUV39H2, SV2B, SWSAP1, SYDE2, SYK, SYNDIG1, SYNE1, SYNGR3, SYT11, SYT13, SYT4, TACC2, TACR2, TADA3, TAF13, TAF8, TAGLN3, TAMALIN, TANK, TARDBP, TARS3, TAX1BP1, TBC1D19, TBX18, TBX20, TCEAL1, TCF12, TCHP, TCOF1, TCP11L2, TDP1, TDRD6, TEAD3, TECTB, TEKT5, TENT5D, TESK1, TESPA1, TFE3, TFF3, TFG, TGFB2, TGFB3, TGFBR2, TGM2, THAP6, THBD, THBS1, THRA, TIFA, TIMCC, TINAG, TIPE2, TJP2, TKTL2, TLCD1, TLCD5, TLNRD1, TLR10, TLR2, TM4SF1, TM4SF18, TM4SF20, TM9SF3, TMCC1, TMED5, TMEM125, TMEM138, TMEM139, TMEM140, TMEM144, TMEM150A, TMEM167B, TMEM17, TMEM170A, TMEM176B, TMEM178A, TMEM186, TMEM202, TMEM215, TMEM216, TMEM229B, TMEM230, TMEM231, TMEM234, TMEM237, TMEM25, TMEM38A, TMEM38B, TMEM41A, TMEM44, TMEM45B, TMEM50B, TMEM59, TMOD2, TMPO, TMSB4X, TMT1A, TMTC4, TNFAIP8, TNFSF18, TNFSF8, TNIP1, TNS4, TOMM22, TOMM5, TOMM70, TOR1AIP2, TOX2, TP53I13, TPD52L1, TPK1, TPM2, TPM3, TPRKB, TPST2, TRADD, TRAPPC3, TRARG1, TRIB2, TRIB3, TRIM2, TRIM31, TRIM63, TRIT1, TRMT13, TRPC6, TRPM4, TSC2, TSC22D1, TSEN15, TSPAN13, TSPAN14, TSPAN2, TSPYL1, TSPYL4, TSR2, TTC22, TTLL11, TTLL12, TUBA4A, TUBB4A, TUBD1, TUBGCP5, TVP23B, TXNDC11, TXNDC15, TYK2, TYRO3, TYW3, UBA6, UBAC2, UBD, UBE2A, UBE2D4, UBE2I, UBE2L6, UBE2V2, UBE3A, UBL3, UBN2, UBR5, UBR7, UBXN2A, UBXN4, UGT2A3, UGT8, ULK2, UMOD, UNC50, UNK, UPK1B, UPP1, UPP2, UQCRFS1, URB2, USH2A, USO1, USP14, USP30, USP33, USP46, USP47, USP50, VAPB, VASH2, VAV3, VBP1, VCL, VCP, VEGFC, VEZF1, VIPR1, VMA12, VMA21, VOPP1, VPS26A, VPS36, VPS37A, VPS4B, VSIG1, VSNL1, VSTM1, VTCN1, VTI1A, VWA8, WAPL, WASF1, WASL, WBP11, WDFY4, WDR26, WDR45, WDR75, WDR83, WDR89, WIPF1, WIPF3, WRNIP1, WWP1, WWP2, XIRP1, XPO1, XRCC3, XRCC4, XRN2, YAF2, YARS2, YEATS2, YIPF2, YIPF5, YIPF6, YME1L1, YPEL1, YTHDC1, YTHDF1, YWHAB, ZAP70, ZAR1, ZBTB1, ZBTB21, ZBTB43, ZBTB5, ZCCHC12, ZCCHC24, ZDHHC1, ZDHHC3, ZFAND3, ZFAND4, ZFAND5, ZFAND6, ZFP36L1, ZFP64, ZFX, ZHX1, ZKSCAN8, ZMAT2, ZMAT4, ZNF148, ZNF19, ZNF2, ZNF200, ZNF266, ZNF280B, ZNF286A, ZNF341, ZNF382, ZNF384, ZNF410, ZNF419, ZNF451, ZNF483, ZNF521, ZNF526, ZNF527, ZNF570, ZNF677, ZNF706, ZNF750, ZNF829, ZRANB3, ZSCAN21, ZWINT
